Paper: PMC12633866
Gene lists read by software from the paper's tables and supplementary files (Rummagene). Names were converted to human gene symbols, whatever the organism studied; row order is not kept.

Column: pone.0336775.s001.xlsx-Table_8-Unnamed_5
Genes (35): ACSL6, ATXN1, BRAP, CNEP1R1, COL4A2, CRK, CYB5B, CYTH1, DGKD, ETS1, FUT2, GCKR, IRF2BP2, LAMB2, MARK3, MEF2C, NFIA, PDXDC1, PTPN22, PTPRJ, RAP1GAP, RCL1, RHOA, RSPO3, SAG, SMAD3, SYMPK, THADA, TLK1, TNFRSF11A, TUBA1C, USP34, WNT2B, ZBTB40, ZBTB7A

Column: pone.0336775.s001.xlsx-Table_9-Unnamed_5
Genes (32): ACSL6, ALG12, ARID1A, ATXN1, BRAP, CNEP1R1, COL4A2, COLEC10, DGKD, ETS1, FUT2, GCKR, IRF2BP2, JAZF1, LAMB2, LIMA1, MARK3, PLCL1, PTPN22, RAP1GAP, RCL1, RHOA, RMI1, RSPO3, SAG, SLC4A1, SMAD3, SOX6, THADA, TLK1, WNT2B, ZBTB7A

Column: pone.0336775.s001.xlsx-Table_10-Unnamed_5
Genes (5): ACAP3, BRAP, PDXDC1, SMAD3, ZBTB40

Column: pone.0336775.s001.xlsx-Table_13-Unnamed_5
Genes (5): CKB, NFATC1, RSPO3, SH2B3, ZBTB40
